Source: Rummagene, which extracts columns of genes from supplementary tables. Genes are given as human symbols even where the study used another organism, and not in the table's order.

Genes (1938): A2M AADACL3 AARS2 ABCA8 ABCB11 ABCC12 ABHD4 ACAN ACCSL ACER1 ACKR1 ACOT2 ACOX1 ACSL1 ACSM4 ACTBL2 ACTL8 ACTL9 ACTMAP ACTN1 ACTR5 ACTRT2 ADAD1 ADAM21 ADAM29 ADAM33 ADAMTS10 ADAMTS17 ADAMTS2 ADCY8 ADCYAP1R1 ADGRA1 ADGRB3 ADGRD1 ADGRE1 ADGRE2 ADGRE3 ADGRG5 ADGRL3 ADIPOQ ADM2 ADPRS ADRA1B AGA AGPAT4 AGXT2 AHSA1 AHSG AHSP AICDA AIM2 AIPL1 AJAP1 AKAIN1 AKAP13 AKR1E2 ALDH1A1 ALDH3B2 ALDOB ALG1 ALK ANGPT4 ANK2 ANKFN1 ANKRD1 ANKRD20A1 ANKRD30BL ANKRD34C ANKRD36B ANO2 ANO5 ANP32D ANPEP ANTXR1 ANXA8L1 AP3B2 APBB1IP APCDD1 APCS APLF APLP1 APOA2 APOA5 APOBEC1 APOBEC4 APOBR APOL4 AQP6 ARF1 ARF5 ARFIP2 ARHGAP22 ARHGAP25 ARHGAP31 ARHGAP33 ARHGAP9 ARHGEF9 ARL8B ARMH4 ARPP21 ARSA ARSF ARX ASB12 ASB15 ASB2 ASB8 ASPA ASPHD1 ASPRV1 ASTL ASTN1 ATAT1 ATCAY ATF7IP2 ATG4C ATG4D ATP10A ATP10B ATP13A5 ATP1A4 ATP23 ATP2B2 ATP5F1B ATP5MJ ATP6V1G2 ATXN2 ATXN7L2 AURKAIP1 AVEN AWAT1 B3GALNT1 B3GALT6 B4GALNT2 BAG5 BAG6 BAK1 BCL10 BCL11A BCL11B BCO2 BDKRB1 BDKRB2 BECN2 BEST2 BMP10 BMP2 BOD1L2 BPIFA1 BPIFA3 BPIFB6 BPIFC BPNT2 BRD10 BRD2 BRINP1 BRINP2 BRSK1 BSN BSPH1 BTBD1 BTBD17 BTG2 BTG3 BTK BTLA BTN2A2 BTNL8 BTNL9 BZW1 C10orf120 C10orf71 C10orf90 C10orf95 C11orf87 C12orf43 C12orf76 C14orf132 C15orf61 C16orf78 C16orf82 C16orf96 C18orf32 C18orf63 C19orf44 C19orf84 C1QTNF7 C1orf146 C1orf52 C1orf74 C20orf202 C20orf203 C2CD4D C2orf66 C2orf72 C2orf78 C4B C4orf50 C5AR1 C5orf58 C6orf118 C6orf15 C8orf48 C9orf57 CABS1 CACNA1A CACNA1B CACNA1E CACNA1H CACNA1I CACNA2D4 CACNG2 CACNG3 CACYBP CADM3 CADPS CALR CAMK4 CAMSAP3 CAMTA1 CAPN11 CAPZA3 CARD16 CARD18 CARD6 CARF CASP1 CASP12 CASP4 CASP5 CASR CATSPER1 CATSPERG CAVIN2 CAVIN4 CCAR1 CCDC137 CCDC170 CCDC172 CCDC197 CCDC198 CCDC33 CCDC39 CCDC50 CCDC80 CCDC85A CCDC92 CCKBR CCL1 CCL11 CCL13 CCL17 CCL18 CCL2 CCL3 CCL4 CCL4L1 CCL7 CCL8 CCND1 CCND2 CCNH CCNT1 CCP110 CCT8L2 CD163 CD163L1 CD1A CD1B CD1C CD1D CD1E CD200R1 CD300C CD300E CD300LB CD300LD CD33 CD3G CD40LG CD48 CD5L CD84 CDC14C CDCA7L CDH11 CDH13 CDH17 CDH4 CDH6 CDH8 CDHR2 CDK3 CDRT15 CEACAM21 CEACAM3 CEACAM4 CEACAM5 CEACAM8 CEMIP CEND1 CENPW CEP20 CERS4 CERS5 CES1 CES5A CFAP107 CFAP157 CFAP46 CFAP54 CFAP58 CFAP65 CFHR1 CHMP2A CHODL CHP2 CHRM3 CHRNA4 CHRNB2 CHST1 CHST15 CHST8 CHTOP CIMIP7 CKMT1A CKMT1B CKS2 CLC CLEC12A CLEC12B CLEC17A CLEC1A CLEC1B CLEC2B CLEC3A CLEC4C CLEC4D CLEC4E CLEC4M CLEC7A CLEC9A CLK2 CLMP CLP1 CLVS1 CLVS2 CMA1 CMKLR1 CMKLR2 CNBD1 CNDP2 CNGA2 CNGA4 CNGB3 CNOT1 CNPY1 CNR1 CNTN1 CNTN5 CNTNAP3 COA3 COL1A2 COL20A1 COL21A1 COL22A1 COL27A1 COL4A1 COL4A2 COL5A1 COL5A3 COL6A3 COL6A5 COL6A6 COL8A1 COLEC10 COMMD2 COMMD4 COMTD1 COPB1 COX6C COX7B2 COX8C CPA2 CPA4 CPPED1 CPXM2 CPZ CRACD CRB1 CRH CRTAC1 CRTAM CRYZ CSAG1 CSH1 CSMD1 CSMD3 CSNK1A1L CSRP3 CSTL1 CSTPP1 CTAGE1 CTNNA2 CTSC CTSG CTSK CTSV CTSW CTXN2 CUL4B CUX2 CUZD1 CX3CR1 CXCR1 CYP11A1 CYP11B1 CYP11B2 CYP19A1 CYP21A2 CYP2A13 CYP2B6 CYP2C18 CYP2C19 CYP2C8 CYP2C9 CYP2F1 CYP3A4 CYP3A43 CYP4V2 CYSLTR2 CYTIP CYYR1 CZIB DAAM2 DAO DAZL DBH DBX1 DCAF4L1 DCAF4L2 DCAF8L1 DCANP1 DCC DCDC1 DCHS1 DCHS2 DCLK2 DCLK3 DCN DCX DDI1 DDT DDX5 DDX53 DEFA1 DEFA1B DEFA4 DEFA5 DEFA6 DEFB115 DEFB116 DEFB118 DEFB121 DEFB123 DEFB124 DEFB125 DEFB127 DEFB128 DEFB135 DEMA1 DGKI DHRS7C DHX16 DKK2 DLC1 DLGAP2 DLGAP3 DLGAP5 DLK1 DMBT1 DMRT3 DMRTC1B DNAAF11 DNAH17 DNAH3 DNAJB6 DNMT3L DNPEP DNTT DPEP2 DPF3 DPP10 DPP6 DPPA3 DPRX DPY19L3 DRAM2 DRGX DSCAM DSCAML1 DTYMK DUSP11 DUSP14 DUXA DYNC2LI1 EAPP EBF1 EDA2R EDIL3 EEF1D EEF2 EFCAB3 EIF3B EIF3E EIF3J EIF3L ELAPOR2 ELMO1 ELMOD1 EMG1 EML3 ENAM ENOPH1 ENPEP ENPP6 ENTHD1 ENTPD1 EPB41L4B EPHB1 EPPIN EPPK1 EPS8L3 EQTN ERG ERICH4 ERMN ERP27 ESX1 EVC2 F3 FABP1 FABP6 FADS6 FAM170B FAM181A FAM209A FAM20B FAM24A FAM3D FAM47A FAM86B1 FAM90A1 FAM90A14 FANCC FANK1 FAR2 FATE1 FBP1 FBXL16 FBXO24 FBXW5 FCAR FCER1A FCGR2A FCGR2B FCGR3A FCN1 FCN2 FCRL1 FCRL2 FCRL3 FCRL4 FCRL5 FCRLA FETUB FFAR1 FGA FGB FGD5 FGF10 FGF14 FGF2 FGF23 FGF4 FGF6 FGG FGL1 FIBP FIMP1 FLCN FMN2 FMOD FNDC1 FOXL1 FOXP2 FOXRED2 FPGT-TNNI3K FPR1 FPR3 FREM2 FRG2 FRG2B FRG2C FSTL4 FTL FTMT FTSJ3 G6PC2 GAB3 GABBR2 GABRA3 GABRB1 GABRB3 GABRE GABRP GABRQ GABRR2 GAGE1 GAGE10 GAGE12J GAGE13 GAL3ST1 GALNT17 GALNT8 GALNT9 GAP43 GARIN3 GAS7 GBA3 GC GCNT7 GCSAML GDF3 GFRA1 GFRAL GGTLC2 GHITM GINS2 GIP GJA10 GJA5 GJA8 GJB4 GJD2 GKN1 GLB1L GLP2R GLRA1 GLRA3 GLT1D1 GLT6D1 GLYAT GML GNA15 GNAL GNG2 GNGT2 GNL3 GNPNAT1 GNS GOLGA1 GOLGA6C GOLGA6D GOLGA6L2 GOLGA6L6 GOLGA6L7 GOLGA7B GOLGA8F GOLM1 GPHB5 GPR119 GPR142 GPR155 GPR26 GPR32 GPR39 GPR4 GPR50 GPR84 GPX1 GPX5 GPX6 GRAMD1B GRAP GREM2 GRID1 GRIFIN GRIK3 GRIK5 GRIN2A GRIN2B GRIN3B GRINA GRM6 GRXCR1 GRXCR2 GSTM5 GTF2A1L GUCY1A2 GYPC H1-7 H2AJ H2BW1 H2BW2 H4C5 H4C7 HAO2 HAPLN1 HCAR2 HCN1 HCN4 HCRTR2 HEMGN HEPH HERC2 HERC3 HEXD HFE HHLA1 HJURP HLA-DMB HLA-DOA HLA-DOB HLA-DPA1 HLA-DPB1 HLA-DQA1 HLA-DQA2 HLA-DRA HLA-F HMCN1 HMGA2 HNMT HNRNPC HNRNPCL1 HNRNPCL2 HNRNPDL HOXA10 HPR HPS4 HRAS HRG HRH1 HRH2 HS3ST2 HSP90B1 HSPA12A HSPB8 HTR1E HTR2A HTR3E HTR4 HTR5A HTRA2 HYCC1 IFI16 IFITM5 IFNA14 IFNA4 IFTAP IGF2 IGFL1 IGLL5 IGSF11 IGSF5 IKZF1 IL15 IL16 IL17A IL17F IL18RAP IL21 IL22 IL3 IL5RA IL7 IMP4 INO80E INSL4 INSL6 IPO9 IQCF1 IQCF2 IRF7 IRF8 IRF9 IRGM IRX6 ISCA1 ITGA2 ITGA7 ITGBL1 ITIH1 ITIH2 ITIH3 ITK ITPRID1 IVL IZUMO1R JAKMIP3 JAM3 JAML JHY JMJD8 JPH3 KBTBD8 KCNA1 KCNA10 KCNB2 KCND3 KCNE1 KCNE2 KCNG2 KCNG4 KCNH1 KCNH3 KCNIP1 KCNIP3 KCNK18 KCNK2 KCNK9 KCNN1 KCNN4 KCNQ2 KCNQ3 KCNT1 KCNT2 KCNU1 KHDC4 KIAA1549L KIF26A KIF2B KIF5A KIF6 KIR2DS4 KIR3DL1 KIRREL1 KIRREL3 KLHL2 KLHL32 KLRB1 KLRF1 KLRG1 KMT2B KMT2D KNDC1 KNG1 KPLCE KPRP KRT1 KRT38 KRT6A KRT6B KRT6C KRT71 KRT73 KRT74 KRT75 KRT76 KRT77 KRT79 KRT82 KRT84 KRTAP10-1 KRTAP10-11 KRTAP10-9 KRTAP11-1 KRTAP19-8 KRTAP21-1 KRTAP5-3 KRTAP5-4 KRTAP7-1 KRTAP8-1 LAGE3 LAIR1 LAIR2 LALBA LCE1A LCE1B LCE2B LCE2C LCE2D LCE3A LCE3C LCE4A LCE6A LCN1 LCN6 LCOR LCP2 LCT LDB2 LELP1 LEUTX LGALS13 LGALS14 LGALS4 LGSN LHCGR LHFPL3 LHFPL5 LHFPL6 LHFPL7 LHX8 LILRA1 LILRA4 LILRA6 LILRB1 LILRB2 LIN7C LINGO2 LMCD1 LMOD2 LONP1 LOXHD1 LPA LPO LRAT LRCOL1 LRPPRC LRRC18 LRRC2 LRRC3 LRRC4B LRRC66 LRRC8E LSAMP LSM12 LSP1 LY9 LYLDT1 LYPD4 LYPD8 LYPLA1 LYZ LYZL1 LYZL2 LYZL6 MAGEA10 MAGEA3 MAGEA4 MAGEA6 MAGEB10 MAGEC1 MAGEC2 MAGEC3 MAGI2 MAGI3 MALRD1 MAPRE2 MARCO MAS1 MAS1L MASP1 MB21D2 MBD3L1 MBD6 MBTD1 MC2R MC4R MCC MCTP2 MCUR1 MDGA2 MEA1 MED9 MEDAG MEFV MEIS3 METAP2 METTL21C MFAP5 MFNG MGAT3 MICB MICU3 MITF MLST8 MMEL1 MMP16 MMP17 MMP28 MMP7 MNMIP1 MOCS3 MOG MOS MPO MRGPRE MRGPRG MRGPRX1 MRGPRX2 MRGPRX3 MRGPRX4 MROH2A MROH2B MROH5 MRPL37 MRPL51 MS4A1 MS4A12 MS4A13 MS4A2 MS4A3 MS4A4A MS4A5 MS4A6A MS4A6E MS4A8 MSANTD4 MSN MSRA MTCL1 MTTP MUC16 MUC19 MUC21 MUC4 MUC5AC MUC5B MUC6 MUCL3 MXRA5 MYBPC2 MYH1 MYH13 MYH14 MYH2 MYH4 MYH7 MYH8 MYL11 MYLK3 MYLK4 MYO3A MYOM1 MYOM2 MYOZ2 MYT1 MYT1L NACA2 NAGPA NALCN NALF1 NANOG NANOGNB NAPG NAPRT NAT2 NAT9 NAV2 NAXD NBPF4 NCAM1 NCBP2L NCOA3 NCR1 NDC1 NDN NDOR1 NDST3 NDUFB6 NDUFS6 NDUFV1 NEB NECAB1 NEDD9 NEFM NEK9 NEUROD4 NF2 NFASC NFE2 NGF NGLY1 NHLRC1 NHSL2 NLRC4 NLRP10 NLRP11 NLRP13 NLRP14 NLRP4 NLRP5 NLRP8 NLRP9 NMS NMUR2 NOL7 NOTCH4 NOX3 NPAP1 NPFFR2 NPIPA5 NPS NPTX1 NPTX2 NPY1R NPY5R NR1H4 NR1I3 NR2E3 NRG1 NRIP3 NSG2 NSUN7 NTF3 NTM NTMT1 NTMT2 NTRK3 NUDT7 NUTF2P4 NUTM1 NXNL2 NYAP2 OBP2A OBP2B OC90 ODAD1 ODF1 OGDHL OLFM1 OLFM3 OLFML2B OLR1 OOSP1 OOSP2 OPCML OPRM1 OR10A2 OR10A3 OR10A4 OR10A5 OR10A6 OR10AD1 OR10C1 OR10D3 OR10G4 OR10G7 OR10G8 OR10G9 OR10H1 OR10H2 OR10H3 OR10H5 OR10J1 OR10J5 OR10K1 OR10K2 OR10P1 OR10V1 OR11A1 OR11L1 OR12D2 OR12D3 OR14A16 OR14J1 OR1A1 OR1B1 OR1C1 OR1D2 OR1E2 OR1G1 OR1I1 OR1J2 OR1J4 OR1K1 OR1L3 OR1M1 OR1N1 OR2AG1 OR2AG2 OR2AJ1 OR2AT4 OR2B11 OR2B2 OR2D2 OR2D3 OR2G2 OR2G3 OR2H1 OR2K2 OR2M7 OR2T10 OR2T11 OR2T8 OR2V2 OR2Y1 OR2Z1 OR3A1 OR3A2 OR3A3 OR4A15 OR4A16 OR4A5 OR4B1 OR4C11 OR4C12 OR4C13 OR4C15 OR4D1 OR4D10 OR4D11 OR4D2 OR4D5 OR4D9 OR4E2 OR4P4 OR52A1 OR52A5 OR52E2 OR52E6 OR52M1 OR52N1 OR52N5 OR56A5 OR5A1 OR5A2 OR5AK2 OR5AN1 OR5AS1 OR5AU1 OR5B21 OR5D13 OR5D14 OR5D18 OR5L1 OR5P2 OR5P3 OR5V1 OR5W2 OR6A2 OR6B2 OR6B3 OR6C4 OR6C6 OR6C68 OR6C70 OR6C74 OR6F1 OR6K2 OR6K3 OR6K6 OR6M1 OR6N1 OR6N2 OR6T1 OR6X1 OR6Y1 OR7A10 OR7A17 OR7A5 OR7C2 OR7D2 OR7D4 OR7E24 OR7G1 OR7G2 OR7G3 OR9A2 OR9K2 OS9 OSBPL1A OSCP1 OTOP1 OTOS OTUD7A OVCH1 OXR1 P2RX3 P4HB PABIR3 PACC1 PACRG PADI1 PADI2 PAEP PAF1 PAGE1 PALM2AKAP2 PAPPA PARP4 PASD1 PAX4 PBLD PCBP3 PCDH11Y PCDHA1 PCGF1 PCIF1 PCSK2 PCSK4 PCTP PDCD6 PDCL2 PDE2A PDE6B PDE6H PDGFC PDGFD PDZRN4 PEG3 PEX19 PFDN2 PFDN6 PGAP4 PGBD5 PGBDF PGCKA1 PGD PGLYRP3 PGLYRP4 PHAX PHC3 PIANP PIERCE1 PIEZO2 PIK3R5 PKD2L1 PLA1A PLAAT1 PLAG1 PLAGL2 PLB1 PLCG2 PLCZ1 PLEK PLG PLVAP PMPCA PMS2 PNLIP PNLIPRP1 PNLIPRP2 PNMA8B POLD4 POLE3 POLR2J POLR3A POM121L2 POPDC2 POTEC POTED PPM1G PPP2R2B PPP2R2C PPP4R1 PRAMEF11 PRAMEF12 PRAMEF18 PRAMEF19 PRAMEF20 PRAMEF9 PRB1 PRB3 PRDM16 PRDM6 PRELID3B PRG2 PRG3 PRG4 PRIMA1 PRKCB PRKCQ PRKG1 PRKN PRMT5 PRMT8 PROC PRODH PROKR2 PRPF31 PRR20A PRR20B PRR21 PRR23D1 PRR30 PRRC2A PRRX1 PRSS16 PRSS35 PRSS51 PRSS56 PRTG PRTN3 PSAPL1 PSD PSG1 PSG11 PSG2 PSG5 PSG6 PSG7 PSG8 PSG9 PSMB11 PSMC1 PSMD6 PSMF1 PSMG2 PSORS1C1 PTBP1 PTCHD1 PTDSS1 PTGIR PTK6 PTPN14 PTPN5 PTPRE PTPRH PTPRN2 PTPRO PTPRZ1 PTX4 PUF60 PVALB PYDC2 PYHIN1 PZP QRICH2 RAB26 RAB38 RAG1 RASGRP3 RBCK1 RBFOX1 RBFOX3 RBM11 RBM15B RBM3 RBM39 RBM46 RBM5 RBMY1E RBMY1J RCVRN REC114 REG1B REG3G REN REPIN1 RERGL RFC5 RFPL4A RFTN1 RGS10 RGS6 RGS7 RGSL1 RHEBL1 RHO RHPN1 RIC8A RIMBP2 RIMKLB RNASE10 RNASE2 RNASE3 RNASE9 RNF144A RNF17 RNF175 RNF182 RNF208 RNF31 ROBO2 ROS1 RP1 RP1L1 RPF2 RPGRIP1 RPH3A RPL10L RPL14 RPL21 RPL22L1 RPL31 RPL37A RPL5 RPL6 RPLP2 RPRD1B RPS10 RPS15A RPS2 RPS3 RPS3A RPS7 RPS8 RRAS RSRC2 RTL1 RTL4 RTL9 RTP1 RTP2 RXFP1 RXFP2 RYR1 RYR2 RYR3 S100A12 S100A13 S100A7 S100A7A S100A8 S100A9 SAA2-SAA4 SACK1B SACM1L SAMD4A SATL1 SCEL SCG2 SCG3 SCGB1D1 SCGB1D4 SCN10A SCN11A SCN4A SCN5A SCN8A SCN9A SCRIB SDE2 SDR16C5 SEC14L3 SEL1L2 SEMA6D SERHL2 SERPINA1 SERPINA10 SERPINA2 SEZ6L SF3B6 SFRP4 SGCA SGCG SGCZ SH2D3C SHANK1 SHC2 SHISAL1 SHOX2 SHTN1 SIAH2 SIAH3 SIGLEC10 SIGLEC11 SIGLEC12 SIGLEC14 SIGLEC16 SIGLEC5 SIGLEC7 SIGLEC8 SIGLEC9 SIRPB2 SIRPG SIRT4 SLAIN1 SLAMF1 SLAMF6 SLC10A2 SLC11A2 SLC13A5 SLC17A5 SLC17A6 SLC18A2 SLC1A6 SLC22A2 SLC24A2 SLC24A5 SLC25A10 SLC25A24 SLC25A31 SLC25A53 SLC27A4 SLC2A9 SLC30A8 SLC35A1 SLC35A5 SLC35F1 SLC35F4 SLC35G3 SLC39A6 SLC48A1 SLC4A8 SLC5A2 SLC6A1 SLC6A12 SLC6A16 SLC6A3 SLC6A7 SLC8A3 SLCO2B1 SLCO3A1 SLCO6A1 SLFN12L SLFN14 SLIRP SLITRK2 SLURP1 SMCO2 SMCP SMG1 SMIM15 SMIM43 SMTNL1 SMYD1 SNAP25 SNAPC5 SNCAIP SNRPB SNRPD1 SNRPN SNTG1 SNTN SOD1 SOHLH1 SORCS1 SORCS2 SORCS3 SOX30 SOX5 SOX9 SPACA7 SPAM1 SPANXA1 SPANXB1 SPATA2 SPATA22 SPATA31D1 SPATA31F1 SPDYE4 SPHK1 SPHKAP SPIB SPINK4 SPINT4 SPMAP2 SPMIP7 SPMIP9 SPRR1A SPRR1B SPRR2A SPRR2B SPRR2D SPRR2E SPRR2F SPRR3 SPRR4 SPTA1 SPTB SRCAP SRP14 SRPRB SRRM4 SRSF11 SRSF3 SSX1 SSX2 SSX3 SSX5 ST8SIA4 ST8SIA5 STAC STARD4 STEAP1 STIM1 STK32B STOML3 STOX2 STRA6 STRA8 STRIP1 STX16 STX5 STXBP1 SULT6B1 SUMF1 SUN3 SYBU SYNCRIP SYPL2 SYT11 SYT14 SYT5 SYT8 TAAR2 TAAR5 TAAR6 TAAR8 TAAR9 TACR3 TAF1L TAFA5 TANGO2 TARM1 TAS1R2 TBC1D22B TBC1D31 TBC1D5 TBL3 TBX5 TCEAL6 TCERG1L TCF20 TCHH TCHHL1 TCL1A TCN1 TCP11L2 TDG TDRD15 TDRD9 TEKT3 TENM2 TEX15 TEX22 TEX29 TEX55 TFAP2D TFIP11 TGFB1 THBS2 THEM5 THOP1 THSD7B TIAM1 TIGAR TIGIT TINAG TLK1 TLL1 TLR1 TLR2 TM4SF5 TMEM106C TMEM108 TMEM132B TMEM132C TMEM150B TMEM151A TMEM174 TMEM178B TMEM179 TMEM18 TMEM198 TMEM207 TMEM209 TMEM213 TMEM225 TMEM273 TMEM33 TMEM63C TMEM64 TMEM71 TMEM74 TMOD3 TMPRSS11A TMPRSS2 TMPRSS6 TMPRSS9 TMSB15B TNFRSF9 TNFSF14 TNN TNNI1 TNNI2 TNNI3K TNNT3 TNR TOP1MT TOR1A TOX TPPP3 TPSAB1 TPSB2 TPSD1 TPTE2 TRAPPC4 TRDN TRHR TRIB1 TRIM10 TRIM15 TRIM21 TRIM31 TRIM40 TRIM41 TRIM43 TRIM43B TRIM48 TRIM55 TRIML1 TRMT10C TRMT11 TRMT9B TRPC3 TRPC4 TRPC6 TRPC7 TRPM2 TRUB1 TSGA13 TSHB TSLP TSPY1 TSPY10 TSPY3 TSPY8 TSR1 TSSC4 TTC34 TTF1 TUBA3C TUBB3 TUBB4A TUBB8 TWIST2 TYRP1 UBASH3B UBE2L5 UCMA UCP1 UMPS UNC45A UNC5D UNC79 UQCRFS1 UQCRH USH2A USP22 USP29 VAMP3 VAMP8 VANGL2 VAT1L VCX2 VCX3A VCX3B VIP VMO1 VN1R2 VN1R3 VN1R5 VPS11 VPS51 VSIG4 VSTM1 VSTM4 VWA5A WBP1L WDFY4 WDR38 WDR49 WDR64 WEE2 WFDC10A WFDC10B WFDC8 WFDC9 WNT3A WNT7A WSCD1 WSCD2 XAB2 XAGE3 XAGE5 XCR1 XKR4 XKR7 YBX1 YIPF1 YWHAB YWHAH YY1AP1 ZAR1L ZBTB39 ZC3HAV1L ZCCHC9 ZCWPW1 ZDHHC5 ZFHX4 ZFP2 ZFP37 ZFP57 ZFPM2 ZFR2 ZIM2 ZIM3 ZNF114 ZNF211 ZNF215 ZNF280A ZNF304 ZNF311 ZNF324 ZNF385C ZNF385D ZNF415 ZNF418 ZNF423 ZNF474 ZNF480 ZNF492 ZNF493 ZNF513 ZNF516 ZNF534 ZNF536 ZNF556 ZNF560 ZNF573 ZNF598 ZNF613 ZNF652 ZNF668 ZNF679 ZNF692 ZNF705A ZNF716 ZNF718 ZNF727 ZNF729 ZNF735 ZNF782 ZNF783 ZNF80 ZNF831 ZNF883 ZNF98 ZNRF4 ZPBP2 ZSCAN23 ZSCAN5B ZYG11B
Column: aging-13-203158-s002.xlsx-DNA_methylation-Unnamed_9
Caption: showed significant resistance to paclitaxel, 5-Fluorouracil, doxorubicin and gemcitabine. The details are summarized in **Supplementary Tables 1**

Genes (1848): A2M ABCA13 ABCC12 ABLIM3 ABT1 ACAN ACAT1 ACCSL ACOT11 ACOT12 ACTC1 ACTL8 ACTL9 ACTRT2 ACVR1 ADAD1 ADAM12 ADAM21 ADAM8 ADAMTS2 ADAMTS20 ADCY3 ADCY8 ADCYAP1R1 ADD3 ADGRA1 ADGRD1 ADGRE3 ADGRG4 ADI1 ADISSP ADNP ADPRS ADRA2C AFM AGAP6 AGT AGTR2 AHNAK AHSP AICDA AIFM2 AIM2 AIPL1 AJAP1 AJM1 AKAIN1 AKAP3 AKAP5 AKR7L ALAS1 ALDH1L2 ALDH5A1 ALDOA ALKAL1 ALKBH5 ALPP AMDHD1 AMER1 AMER2 AMIGO3 AMPH ANGPT1 ANGPT2 ANGPTL1 ANGPTL2 ANGPTL4 ANK2 ANKK1 ANKRD1 ANKRD20A1 ANKRD22 ANKRD28 ANKRD29 ANKRD34A ANKRD45 ANKRD50 ANKRD65 ANKS1B ANKS6 ANP32B ANP32D ANPEP ANTKMT AOAH AP1S2 AP3B2 APBB1IP APC2 APOBEC3C APOBR APOL2 AQP4 ARHGAP18 ARHGAP20 ARHGAP21 ARHGDIB ARHGEF6 ARMC3 ARMCX2 ARMCX4 ARMCX6 ARSF ARTN ASB9 ASCL5 ASF1A ASIC2 ASIC5 ASIP ASNS ASPA ASS1 ASTN1 ASTN2 ATF7IP2 ATIC ATOH7 ATOH8 ATOSA ATP10D ATP11C ATP13A5 ATP1A1 ATP2B2 ATP5F1B ATP5MC2 ATP9A ATXN7L3 AVEN AVPR1B AXIN2 AZGP1 B3GNT4 B3GNT5 B3GNT9 B4GALT6 BACH2 BATF3 BCHE BCL2L10 BCL6 BECN2 BEND4 BEX3 BHLHA15 BHLHE40 BHLHE41 BICC1 BIK BIRC5 BLID BMP15 BMP6 BMPER BNC2 BNIPL BOLA2 BOLA2B BPIFA3 BPIFC BRD3OS BRD4 BRD9 BST1 BTBD16 BTBD19 BTBD3 BTG3 C10orf62 C10orf71 C11orf87 C16orf78 C16orf95 C17orf107 C17orf67 C1QA C1QB C1QL3 C1QTNF8 C1orf50 C22orf15 C2CD4B C2orf78 C2orf80 C3orf62 C6 C6orf132 C6orf163 C7 C8orf34 C8orf48 CA13 CA4 CABIN1 CABLES1 CABP4 CABYR CACFD1 CACNA1A CACNA1D CACNG2 CACNG3 CADM3 CALHM5 CALML4 CALML5 CAMK2N1 CAPSL CARS1 CASP2 CASP5 CATSPER2 CAV1 CAV2 CBLC CBLN4 CCDC102A CCDC110 CCDC121 CCDC122 CCDC141 CCDC169 CCDC17 CCDC185 CCDC42 CCDC50 CCDC54 CCDC71L CCDC89 CCDC93 CCHCR1 CCL1 CCL11 CCL13 CCL2 CCL20 CCL23 CCL27 CCL4L1 CCL7 CCN2 CCPG1 CCR6 CCS CD226 CD300E CD302 CD40LG CD96 CDC14C CDC42BPA CDCA7L CDCP1 CDH13 CDH20 CDH4 CDH8 CDK18 CDK2AP1 CDK5R1 CDKN1C CDX2 CEACAM1 CEACAM5 CEACAM8 CEMP1 CENPS-CORT CENPV CENPVL3 CEP15 CERS2 CERS5 CFAP161 CFAP52 CFAP58 CFAP65 CFD CFHR5 CFL2 CGAS CGB1 CGB2 CHAF1B CHDH CHGB CHMP5 CHST15 CHSY3 CIBAR1 CIMAP1B CIMIP2A CIMIP2B CKMT1A CKMT1B CLC CLCA2 CLCF1 CLEC12B CLEC17A CLEC18C CLEC1A CLEC1B CLEC2A CLEC4D CLEC4M CLIC2 CLMP CLVS1 CLVS2 CMA1 CMC2 CMC4 CMKLR1 CMYA5 CNDP1 CNDP2 CNGA2 CNGB1 CNGB3 CNN1 CNNM1 CNR2 CNTLN CNTNAP3 COL15A1 COL19A1 COL24A1 COL5A2 COLGALT2 COMMD10 COX7B2 COX8C CPA4 CPLX1 CPLX3 CPQ CPXM2 CPZ CRABP1 CRELD2 CRIPTO3 CRP CRTAM CRYBA4 CSAG1 CSH1 CSMD1 CSMD3 CSRNP3 CST2 CST5 CST6 CST8 CST9L CSTL1 CT45A1 CT45A10 CT47B1 CTNNA3 CUL9 CXCL17 CXCL5 CXCL6 CXCR6 CYB561D2 CYBRD1 CYP11B1 CYP11B2 CYP21A2 CYP2B6 CYP2C19 CYP2C8 CYP2C9 CYP2D6 CYP3A5 CYP4F12 CYP7B1 CYYR1 DACT2 DARS1 DAZL DBH DBI DCAF4L1 DCAF4L2 DCC DCDC2C DCHS2 DDI1 DDIT3 DDR2 DDT DEFA1B DEFA5 DEFB1 DEFB104A DEFB105A DEFB105B DEFB106A DEFB107A DEFB115 DEFB116 DEFB123 DEFB124 DEFB128 DEFB129 DEFB131A DEFB4A DEFB4B DENND2A DENND4C DGCR8 DHDDS DHDH DHRS3 DHRS4 DHRS7 DLAT DLEC1 DLG2 DLGAP1 DLK1 DMBT1 DMRT1 DMRTC1B DNAH17 DNAJB5 DNAJC24 DNASE1L2 DNHD1 DOCK10 DOK4 DOK7 DPF3 DPH7 DPM1 DPP10 DPP6 DPPA2 DPYSL2 DRAM2 DRC1 DRD5 DRICH1 DSC3 DUOX1 DUOX2 DUXA DYDC1 DYNLRB2 DYNLT3 DYRK4 DZIP1L EBF2 ECE1 ECHDC1 EDA EDIL3 EDN1 EEF1A2 EFCAB10 EFHB EFHD1 EFNA2 EFNA3 EFR3A EIF2AK2 EIF2AK3 EIF3K EIF4A1 EIF4E3 ELAPOR1 ELFN2 EMB EML4 EML5 ENO2 ENTPD4 EPGN EPHA4 EPHB1 EPHB4 EPS8 EPS8L3 ERBB4 ERCC5 EREG ERFE ERICH3 ERICH4 ERICH6 ERLIN2 ERVMER34-1 ESD ESM1 ESR2 ESYT2 ETFRF1 ETNK1 ETNPPL ETV3 ETV6 ETV7 EVA1A EVA1C EXPH5 EZHIP F13A1 F2RL3 F3 FAAP20 FABP1 FAM110C FAM111B FAM13A FAM149A FAM162A FAM170B FAM171A1 FAM194C FAM209A FAM24B FAM47A FAM90A1 FAM90A14 FAM90A8 FANCA FANCD2 FANCD2OS FANCG FARP1 FASTK FBP1 FBXO2 FBXO27 FBXO38 FBXO47 FBXW10B FBXW2 FBXW4 FBXW5 FCAR FCF1 FCRL5 FCRL6 FES FFAR2 FGA FGB FGD1 FGD3 FGF11 FGF14 FGF20 FGF23 FGF5 FGF6 FGF8 FGFR1 FIG4 FIGNL1 FITM1 FJX1 FKBP1A FKBP1C FLI1 FMN1 FMO1 FMOD FMR1NB FN1 FN3K FNDC1 FOXB2 FOXD1 FOXL1 FOXO1 FOXP4 FOXR2 FPGS FPGT-TNNI3K FRG2 FRG2B FRG2C FRMD7 FSBP FSCB FSCN2 FST FTH1 FTHL17 FUT3 FUT5 FXYD7 FYB1 FZD4 G0S2 G3BP1 G6PC2 GABRA4 GABRA5 GABRA6 GABRB1 GABRE GABRP GAD2 GAGE1 GAGE12C GAGE12J GAGE13 GAL GAL3ST2 GALM GALNT5 GALNT8 GALNTL6 GAP43 GAPDH GAREM1 GARIN3 GAS1 GASK1B GATD1 GBA3 GBE1 GCC1 GCG GCNT4 GCNT7 GDF2 GDI1 GET1 GFRA3 GFUS GGPS1 GIMAP6 GJC1 GJD4 GLCE GLI4 GLRA1 GLRX GLT6D1 GLT8D2 GMEB1 GMEB2 GML GNA14 GNB3 GNG11 GNG13 GOLGA6C GOLM1 GP1BB GPC4 GPD2 GPHB5 GPN1 GPR119 GPR135 GPR137B GPR155 GPR179 GPR180 GPR19 GPR26 GPR3 GPR32 GPR39 GPR50 GPR61 GPR88 GPRASP2 GPRASP3 GPRC5C GPX3 GPX7 GRAMD1A GRAMD1B GRAP GREP1 GRIA2 GRIFIN GRIK3 GRIK4 GRIK5 GRIN2A GRIN2B GRK1 GRM5 GRM6 GRPR GSDMD GSTA1 GTF2A1L GTF3A GTSE1 GUCY1B1 GYG1 GYPC GZMM H1-7 H2AC13 H2AJ H2BC9 H2BW1 H2BW2 H3-5 H3C4 H3C7 HABP2 HAMP HAO2 HARS2 HBG1 HDAC10 HDAC7 HDDC2 HDDC3 HDX HEATR5A HEATR9 HELZ HENMT1 HEPH HEXA HHIPL2 HHLA1 HLA-C HLA-DPB1 HMCES HMGN1 HNRNPCL1 HOXB1 HOXB2 HOXC10 HOXC11 HOXC12 HOXC6 HPGD HPR HPS1 HRH2 HS3ST3B1 HS6ST3 HSD17B7 HSD3B2 HSDL1 HSPA1L HSPB8 HTR1E HTR2A HTR3B HTR3C HTR5A HYPK ICMT IDO2 IFFO1 IFI35 IFITM3 IFNA4 IFNGR2 IFNK IFNL2 IFRD1 IGF2BP2 IGFALS IGFL4 IGSF9B IKZF1 IL15RA IL17C IL17D IL1RN IL20RB IL22 IL3 IL38 IMPACT INHA INPP1 INSL5 INSM1 INTS6L IPCEF1 IRAG2 IRF8 IRGM IRX6 ITGB1BP2 ITGB3BP ITGB7 ITK ITPKB IVL JAK2 JAKMIP2 JPH3 JPH4 JRK KANK1 KBTBD11 KBTBD12 KCNA1 KCNA2 KCNA4 KCNAB3 KCNB2 KCNIP4 KCNK15 KCNK18 KCNK9 KCNN4 KCNQ2 KCNQ3 KCNT1 KCNT2 KCNV1 KCP KCTD1 KCTD12 KCTD19 KDELR3 KDM4D KHDRBS3 KIAA0319 KIAA1549L KIF27 KIF5C KIR2DL4 KIR3DL1 KIRREL1 KIRREL3 KLF1 KLF13 KLF7 KLHDC7B KLHL42 KLK15 KLRB1 KLRF1 KPRP KREMEN1 KREMEN2 KRT1 KRT25 KRT31 KRT35 KRT40 KRT72 KRT81 KRTAP1-1 KRTAP10-6 KRTAP11-1 KRTAP13-2 KRTAP19-8 KRTAP3-2 KRTAP3-3 KRTAP4-3 KRTAP4-6 KRTAP5-10 KYAT3 LALBA LAMA4 LAMC2 LANCL3 LCE2D LCE3A LCN1 LCOR LCT LDAH LDB1 LDB2 LDHC LELP1 LEPR LGALS14 LGALS4 LGALS8 LGSN LHCGR LHX8 LILRA1 LILRA4 LILRB1 LILRB2 LINGO2 LMNB2 LMTK3 LOXHD1 LOXL1 LPAR6 LPL LRAT LRCH1 LRIT1 LRIT2 LRP2BP LRRC14B LRRC15 LRRC20 LRRC31 LRRC34 LRRC52 LRRC55 LRRC8E LRRFIP1 LRTM3 LRWD1 LSMEM1 LURAP1 LY6G6F LY9 LYLDT1 LYPD2 LYPD4 LYPLA1 LYSMD2 LYSMD4 LYZL2 MAB21L1 MAB21L3 MAGEA10 MAGEA3 MAGEA4 MAGEA6 MAGEC3 MAGEE1 MAP10 MAP1B MAP1LC3A MAP2 MAP3K15 MAP3K20 MAP3K8 MAP7D2 MAPDA MARCO MAS1 MBD3L1 MBLAC1 MBNL1 MCAM MCF2 MCUB MCUR1 MDFIC MDGA2 MED31 MEP1A MET METAP1D METTL17 METTL21C METTL23 METTL9 MEX3D MFAP5 MFSD2B MGAT3 MGAT4C MICOS10-NBL1 MID1 MIDN MLIP MLLT10 MLPH MMD MMP16 MMP17 MMP25 MOS MPHOSPH10 MPO MRGPRX1 MRGPRX3 MRGPRX4 MROH2B MRPL28 MRPL44 MRPS25 MS4A14 MSC MSGN1 MSH4 MSMP MTMR8 MTO1 MTURN MUC13 MUC16 MUC22 MUC5AC MUC7 MUCL1 MXRA5 MXRA7 MXRA8 MYBPHL MYCBPAP MYH7B MYL5 MYO18B MYO3A MYOM2 MYRF MYT1L N4BP1 N4BP2L1 NAA38 NABP1 NALCN NAPRT NBPF26 NBPF4 NCALD NCAM2 NCBP1 NCF2 NCR3LG1 NDUFAF1 NDUFAF5 NDUFS2 NEK11 NEK9 NEU2 NEXMIF NF2 NFE2L3 NFYB NHSL2 NIBAN3 NINJ1 NIPSNAP3B NKAIN3 NKG7 NLRP10 NLRP4 NLRP9 NME1-NME2 NME4 NME9 NMU NMUR2 NNT NPAP1 NPAS4 NPB NPBWR2 NPIPA5 NPM2 NPS NPTN NPY5R NR1D2 NR1H3 NR1I2 NRAP NRG1 NSA2 NT5DC3 NTF3 NTMT2 NTN4 NTRK3 NUDT10 NUDT11 NUDT13 NUDT16 NUTF2P4 NUTM1 NXPE2 NXPE4 OBI1 OBP2A OBP2B OCM ODAM OGDHL OPRM1 OR10AD1 OR10AG1 OR10G4 OR10G8 OR10G9 OR10K1 OR10P1 OR11H6 OR1A1 OR1B1 OR1D2 OR1G1 OR1L3 OR1L6 OR1M1 OR2A5 OR2AE1 OR2AJ1 OR2C1 OR2I1 OR2T11 OR2T34 OR2T4 OR2T6 OR2W3 OR2Y1 OR2Z1 OR3A2 OR3A3 OR4C12 OR4C15 OR4D1 OR4D5 OR4K2 OR52A5 OR52E6 OR56A5 OR5AS1 OR5D16 OR5D18 OR5I1 OR5L1 OR5M8 OR5P2 OR5W2 OR6B2 OR6T1 OR6X1 OR7A10 OR7A17 OR7A5 OR7C2 OR7D4 OR7G1 OR8B8 OR8H1 OR8H2 OR8H3 OR8I2 OR8K1 OR8K3 OR8U1 OR8U3 OSCP1 OSMR OTOP1 OTOS OXCT1 OXGR1 P2RX2 P2RX3 P2RX5 P2RX7 P2RY1 PABPC1L PABPC4L PADI4 PAGE1 PAGE2 PAGE4 PAK5 PALM3 PAOX PAPLN PAPSS2 PAQR4 PAQR6 PASD1 PATE1 PATE2 PATE3 PATZ1 PAX4 PCARE PCDH11Y PCDH18 PCOLCE PCP4 PCSK5 PCTP PCYOX1 PDCD1LG2 PDCD6 PDE1B PDE1C PDE6B PDE7B PDE8B PDGFD PDILT PDYN PDZD2 PDZRN4 PEBP4 PEG3 PER2 PES1 PEX10 PF4 PF4V1 PFN1 PGBD4 PGGHG PGLYRP1 PGLYRP3 PHACTR3 PHF10 PHF12 PHGDH PHLDB2 PIEZO2 PIK3R5 PKD1L3 PKD2L2 PKP1 PKP4 PLA2G2A PLAAT1 PLCG1 PLCL1 PLEKHG3 PLEKHO1 PLGLB2 PLIN1 PLOD2 PLP2 PLPP7 PLS3 PLSCR4 PM20D1 PNKD PNMA3 PNPLA2 POC1B POLD2 POLE2 POLR2L POM121L12 POTEF POU2AF3 POU6F2 PPARG PPBP PPIAL4G PPIL1 PPP1R10 PPP1R17 PPP1R36 PPP2R3A PRAMEF12 PRDM1 PRDM16 PRDM5 PRELID3B PRF1 PRICKLE4 PRKCB PRKCQ PRKD1 PRKG2 PRKX PRL PRLR PROB1 PROKR2 PROX1 PRPS1L1 PRR18 PRR20A PRR20B PRR21 PRR22 PRR27 PRR29 PRR30 PRR32 PRRG3 PRRX1 PRSS21 PRSS41 PRSS51 PRTN3 PRUNE2 PSD4 PSG1 PSG11 PSG2 PSG4 PSG5 PSG8 PSG9 PSMA8 PSMB11 PSMD10 PSMD5 PSPN PTGER1 PTGR3 PTH2R PTHLH PTK6 PTPA PTPN18 PTPRM PTPRQ PTX3 PTX4 PUSL1 PXDNL PXMP2 PYCARD PZP QRFP RAB2A RAB34 RAB36 RAB38 RAB3C RAE1 RALGDS RAPGEF4 RARRES1 RASD2 RAVER2 RBAK-RBAKDN RBFOX1 RBM14-RBM4 RBMX2 RBP3 RCOR2 RCVRN RELN RER1 RERGL RETREG1 RETSAT RFPL1 RFTN1 RFX1 RGPD3 RGR RGS1 RGS21 RGS5 RGS6 RGS7 RHD RHOJ RHOXF2B RIBC2 RIMBP2 RINL RIOK1 RIT1 RIT2 RLN1 RNASE1 RNASE10 RNF141 RNF145 RNF175 RNF208 RNF217 RNF39 RNF41 RNH1 RNLS RNMT RNPS1 ROBO2 RP1 RP1L1 RPH3A RPL10L RPL13 RPL21 RPL8 RPLP0 RPLP1 RPS26 RRBP1 RSAD2 RSRC2 RTCB RTKN RTL3 RTN3 RUNDC3A RYR3 S100A12 S100A14 S100A5 S100A7A S100A9 SACK1B SAGE1 SAMD13 SAMD4B SAMM50 SATB1 SATL1 SAXO3 SCART1 SCGB3A1 SCN11A SCN4A SCN5A SDCCAG8 SDHAF1 SEC14L6 SECISBP2L SERPINA4 SERPINB11 SERPINB12 SERPINB13 SERPINB3 SERPINB8 SERTAD3 SERTAD4 SEZ6L SF3B3 SFI1 SFRP5 SGCA SH3BGR SH3BGRL3 SH3D19 SH3KBP1 SH3YL1 SHF SHISA3 SHISA8 SIGLEC12 SIGLEC7 SIGLEC9 SKAP1 SKIDA1 SLC10A6 SLC12A9 SLC15A1 SLC16A11 SLC17A6 SLC19A3 SLC1A2 SLC1A6 SLC22A9 SLC26A5 SLC27A6 SLC2A9 SLC30A10 SLC30A2 SLC35A5 SLC35B3 SLC35C1 SLC35D2 SLC35E4 SLC35G2 SLC35G3 SLC39A13 SLC41A3 SLC4A10 SLC5A11 SLC5A2 SLC5A7 SLC6A14 SLC6A2 SLC7A6 SLC9C1 SLCO3A1 SLF2 SLFN12 SLFN12L SLFN14 SLN SLPI SMAD2 SMCHD1 SMCO4 SMCP SMIM19 SMIM3 SMTN SMYD1 SMYD4 SNAI2 SNAI3 SNTG1 SNU13 SNX21 SNX5 SOBP SON SORCS1 SORCS3 SOX17 SOX21 SOX5 SOX7 SOX9 SP8 SPACA1 SPACA6 SPACA7 SPAG11A SPAG11B SPAG9 SPANXC SPATA31E1 SPATA31F1 SPATA31H1 SPATC1L SPATS2L SPC25 SPDEF SPDYE4 SPEF1 SPHKAP SPINT4 SPNS2 SPON2 SPRN SPRR2A SPRR2E SPRR2F SPRR4 SPRTN SPX SPZ1 SQSTM1 SRPK3 SRRM4 SSBP3 SSBP4 SSR4 SSTR3 SSX1 SSX2 SSX3 SSX5 ST3GAL3 ST3GAL4 ST8SIA4 ST8SIA5 STAG3 STARD13 STAT4 STAT5B STC1 STING1 STK16 STK24 STK32A STK32B STMND1 SUDS3 SULF1 SULT1A4 SULT6B1 SURF4 SUSD1 SYK SYNC SYNE2 SYNPO2 SYNPO2L SYT10 SYT14 TAAR8 TAF1L TAFA4 TAFA5 TAGLN3 TAL2 TAPT1 TARM1 TAS1R3 TAS2R42 TBC1D10B TBC1D21 TBC1D23 TBCC TBX18 TBX3 TBX6 TCEA3 TCEAL4 TCEAL9 TCF20 TDG TDRD5 TECPR1 TECTB TEKTL1 TET1 TEX26 TF TFAP2A TFAP2D TFCP2 TGFBR3 TGM2 TGM7 THBS3 THNSL2 THRA THSD1 THSD7B THYN1 TIFAB TIGD3 TIGD5 TIMM10B TIMMDC1 TIPE1 TK1 TK2 TLCD3A TLE1 TLN1 TLR2 TM4SF1 TM4SF18 TM6SF1 TM7SF2 TMC3 TMC4 TMCO5A TMED2 TMED3 TMEFF2 TMEM100 TMEM121 TMEM121B TMEM131L TMEM132C TMEM132D TMEM151B TMEM154 TMEM177 TMEM178A TMEM179B TMEM190 TMEM191C TMEM198 TMEM215 TMEM216 TMEM225 TMEM235 TMEM240 TMEM250 TMEM26 TMEM37 TMEM38A TMEM63C TMEM71 TMEM8B TMEM98 TMPRSS11B TMT1B TNFRSF13B TNFRSF19 TNFSF9 TNN TNNC1 TNNI1 TNNI2 TNNI3K TNNT1 TNNT3 TNR TNS3 TOM1L1 TOX3 TPGS1 TPM1 TPO TPRG1 TPRX1 TPTE2 TRABD2A TRAF1 TRAK1 TREM2 TRHR TRIM11 TRIM2 TRIM21 TRIM4 TRIM43 TRIM50 TRIM51 TRIM58 TRIM7 TRIM8 TRIML1 TRIML2 TRIP10 TRIP4 TRIQK TRMT9B TRPC1 TRPC5 TRPM4 TSC1 TSHZ2 TSKU TSLIG1 TSLP TSPAN14 TSPAN2 TSPAN4 TSPY1 TSPY10 TSPY3 TSPY8 TTC34 TTC6 TTI2 TTLL7 TTPA TUBA3C TUBAL3 TUBB3 TULP2 TWIST2 TXK TXLNB TXNRD2 UAP1L1 UBAP2L UBASH3B UBE2I UBE2L5 UBE2QL1 UBE2Z UBL4A UCK1 UCP1 UCP2 UGT3A1 UGT3A2 ULK2 UNC45A UNC45B UNC80 UQCC1 UQCRFS1 USP11 USP29 USP39 USP47 VAV3 VCAM1 VCPIP1 VCX VDAC1 VDAC3 VIP VLDLR VMO1 VN1R3 VSTM2B VSTM4 VWA2 VWA3B VWC2 WAS WASHC3 WDR97 WEE2 WNK3 WNK4 WNT7A WSB2 WSCD1 WSCD2 WT1 XAGE3 XAGE5 XKR4 XKR7 XYLT2 YBEY YPEL1 ZAR1 ZAR1L ZBTB16 ZBTB44 ZBTB49 ZC3H11B ZDHHC11 ZDHHC16 ZFC3H1 ZFP37 ZFP92 ZFY ZIC1 ZIM2 ZIM3 ZMYM5 ZNF177 ZNF207 ZNF215 ZNF28 ZNF280A ZNF283 ZNF287 ZNF385C ZNF407 ZNF418 ZNF423 ZNF460 ZNF480 ZNF496 ZNF510 ZNF518B ZNF536 ZNF546 ZNF560 ZNF565 ZNF573 ZNF608 ZNF658 ZNF668 ZNF679 ZNF687 ZNF703 ZNF705D ZNF705G ZNF708 ZNF710 ZNF716 ZNF718 ZNF729 ZNF735 ZNF782 ZNF80 ZNF835 ZNF883 ZNF98 ZNRF2 ZPLD1 ZSCAN5B ZXDB ZYG11B
Column: aging-13-203158-s002.xlsx-DNA_methylation-Unnamed_18
Caption: showed significant resistance to paclitaxel, 5-Fluorouracil, doxorubicin and gemcitabine. The details are summarized in **Supplementary Tables 1**

Paper: PMC8266326 (part 2 of 2)
